Source: Rummagene, which extracts columns of genes from supplementary tables. Genes are given as human symbols even where the study used another organism, and not in the table's order.

Genes (6): ADCY1, ADCY2, ADCY3, ADCY4, ADCY5, RLN2
Column: 41467_2024_47085_MOESM1_ESM.pdf-0-AC6

Paper: PMC11063145
